Paper: PMC9804847
Source: Rummagene, which extracts columns of genes from supplementary tables. Genes are given as human symbols even where the study used another organism, and not in the table's order.

Column: TERM-16-1008-s001.docx-0-EGF
Caption: et al., 2006; Lin et al., 2013, with clear evidence for uniform expression (Figure **S1**)  Supporting Information S1  Click here for additional data file
Genes (8): CCL2, CCL5, CXCL5, IGF1, IL6, PIGF, TIMP1, VEGFA
